Paper: PMC12665606
Source: Rummagene, which extracts columns of genes from supplementary tables. Genes are given as human symbols even where the study used another organism, and not in the table's order.

Column: fonc-15-1700439.nxml-Table_1-ID
Genes (9): GCLM, GGT5, GSR, GSTZ1, IDH2, ODC1, OPLAH, RRM1, RRM2

Column: DataSheet1.docx-3-ID
Genes (30): BUB1, BUB1B, CCNA1, CCNA2, CCND1, CCNE1, CCNE2, CDC20, CDC25A, CDC45, CDC6, CDCA5, CDK6, CDKN1A, KNL1, MAD2L1, MCM4, MDM2, ORC1, ORC3, ORC6, PCNA, PPP2R1B, PTTG1, SFN, SKP2, TICRR, TRIP13, TTK, YWHAH
